Paper: PMC2543004
Source: Rummagene, which extracts columns of genes from supplementary tables. Genes are given as human symbols even where the study used another organism, and not in the table's order.

Column: 1477-5956-6-26.nxml--Fraction_ID
Genes (8): ATP5PF, F10, F2, F3, F5, F7, F8, F9
